Paper: PMC3489747
Gene lists read by software from the paper's tables and supplementary files (Rummagene). Names were converted to human gene symbols, whatever the organism studied; row order is not kept.

Column: onci-1-917.nxml--Receptors
Caption: See **Table 2**  Table 2. RNA • DNA recognition molecules in vertebratesTICAM-1MyD88?MAVSASCTBK1STING
Genes (14): NLRP3 EIF2AK2 DDX21 TLR3 TLR9 DHX36 DDX1 IFI16 NOD2 DDX41 RIGI IFIH1 ZBP1 DHX9
